Paper: PMC9534521
Source: Rummagene, which extracts columns of genes from supplementary tables. Genes are given as human symbols even where the study used another organism, and not in the table's order.

Column: Table_1.docx-0-Gene_Symbol
Caption: for further usage. A schematic representation of the experimental protocol can be found in **Supplementary Figure 1**  Click here for additional data file
Genes (550): CD9, FKBP1A, RPL11, DPYSL2, IGFBP6, IGFBP7, PRKAR1A, CD276, C7, DPP4, CXCL12, TOR1AIP2, CORO1C, ADAM9, EFHD2, SRP19, GP1BA, GDF15, SEC13, MXRA5, C1R, QPCT, TFRC, PAFAH1B2, DSC1, CA2, PFDN6, CDH11, BAX, DPYSL3, GRPEL1, PPM1F, ALDH2, UBE2A, PLAT, DDB1, QDPR, TPT1, PSMB9, PF4, ITGA1, CRABP2, FLNB, UBA2, SEMA7A, AGA, MMP10, NPTX1, CHI3L1, RARRES2, GNG12, TF, PRKAR2A, TXNDC5, CFL2, ILF3, F3, CSRP1, SEPTIN2, IGFBP3, RPL7A, S100A16, PRPF19, PRSS23, HNRNPU, TFPI, UBE2L3, VPS35, COLEC11, GOLM1, PTN, PSMB5, DDT, SERPINB9, QSOX1, THY1, NUTF2, TXNRD1, MVP, NRG1, CNDP2, CPA4, EXT2, ASS1, S100A13, GARS1, PAK2, GREM1, HSP90AA1, PSME2, MFAP2, MANBA, PUF60, SCARB2, S100A6, COL4A5, KRT18, OTUB1, COL5A2, CTH, IL6ST, BTF3, S100A7, PTGR1, PFDN2, TIMP4, HSP90AB1, HLA-C, SERPINB7, KRT35, TGFB1, LRG1, USP14, JPT2, CDV3, GNB1, BAG2, MTHFD1, PTPRF, SERPINB1, NMI, PSME1, ANXA10, MFAP4, HGF, SDF4, MAP4, PTPA, MANF, LAMB2, COTL1, RAB1B, VPS26A, CDH2, NUDC, RPS28, MSN, SIL1, IL11, P4HA1, NUDT1, ILF2, PLIN3, MIX23, OGN, ORM2, YWHAZ, HSPA5, MMP19, ATP6V1A, GALNT2, MCAM, SOD1, APRT, GPS1, COLEC12, RPS12, ACO1, COL4A2, SDF2L1, APP, SERPINB6, SARS1, DDX39B, PEBP1, RAB6A, ALDH7A1, TUBB3, FABP5, LRRC15, RHOA, SFRP1, NIBAN2, THBS2, DCD, COL15A1, MACROH2A1, AIMP1, MARCKS, DKK3, HNRNPA2B1, VCP, LRRC17, NID2, ELAVL1, ISLR, CCL5, HK1, TFPI2, PPME1, DNASE2, ISYNA1, ANXA7, VAT1L, NHLRC3, CCL2, ENPP1, SLC39A14, SERPINF1, CORO1B, KRT81, DSTN, HTRA1, HNRNPL, PPP1R7, HNRNPA3, VCAN, CAPRIN1, PXDN, VCAM1, FKBP10, DPT, ANG, CARS1, PAMR1, FNDC1, NAP1L1, DCN, PRDX6, GNPDA2, MEGF6, YWHAH, FSTL1, OLFML1, NTNG1, DCTN1, SPRR2A, AP1M1, CAMK2D, EIF4A1, IFT25, ATP6V1B2, COL4A1, LAMA5, C5, MAT2A, COL18A1, AFM, ACAA2, CAPG, S100A14, CTSK, GLIPR2, ETF1, UTRN, COPB2, IGFBP5, SSB, TGM3, ITGBL1, CFL1, PPIA, SF3B4, TTYH3, MGAT5, EML2, NEGR1, G6PD, PREPL, ARPC2, DCPS, RAB14, RNASET2, CSTA, FIBIN, KRT13, S100A4, OS9, FST, GAP43, PAM, LIN7C, STC2, COL12A1, CA12, LGMN, RPS14, NXN, PLTP, GBP1, ARCN1, C1S, PITPNB, SEPTIN11, KRT4, ECE1, PSMB8, PLAUR, EDF1, FAM3C, IGFBP2, MYH9, IPO9, P4HB, YWHAB, UBE2V1, VCL, STMN1, C1QTNF1, PHPT1, XRCC6, BLVRA, POF1B, LYZ, AGRN, SPTAN1, AZGP1, APOA2, LOXL3, HAPLN1, ABHD14B, TFG, SFPQ, MTAP, CRISPLD2, COLEC10, ACTR3, RTN4, PROCR, KRT33B, ENPP2, TPD52L2, EXT1, OLA1, ACTR2, KRT5, ME1, PCOLCE2, ITGA3, LGALS3BP, FCN3, SRP9, ASF1A, FHL2, ROBO1, CYCS, EIF3A, ACYP1, SEMA3C, DCTN2, JAG1, CHID1, C1QTNF6, RDX, SRI, ENO1, COL7A1, UAP1, EFEMP2, CFB, SPRR3, CDH6, KRT72, SF3B3, S100A8, YWHAE, KRTAP2-2, STC1, A1BG, DNAJC3, NID1, PSMA3, SOD3, PPP2R2A, MOB1A, CLU, GSN, S100A11, ADD1, ENO3, HBB, PODN, HPX, HHIPL1, NPEPL1, LMNA, F10, FBN2, PYGB, IQGAP1, NAE1, SNRPD3, CFI, A2M, PRNP, UBLCP1, RPL10A, VEGFA, EPPK1, UNC5C, MAT2B, RPL27A, NUCLEOLIN, KIF23, PTGFRN, HYI, SRGN, CCDC25, RPS27L, ORM1, NDNF, OLFML2B, CASP14, CAPN1, WDR1, RARRES1, L3HYPDH, DLD, CTSB, RBP4, S100A9, SERPINA3, JUP, HSP90B1, PDLIM1, SNRPD1, AP2B1, ADAM10, UBA3, MAN2B1, CCN2, STOM, KCTD12, NES, ASNS, HEBP2, APOH, SDC4, ERP44, ADAMTSL1, RPS20, MAMDC2, FLNC, TNFRSF11B, CNN2, IPO5, H6PD, PPL, HSPG2, IDI1, PVR, CMBL, UFD1, TNC, RANBP1, ITIH2, CSPG4, SRPX2, PSMD3, RPS21, SELENOM, PDCD5, PSMA7, CEMIP, BASP1, VAT1, PTRHD1, HNRNPA1, TBCA, ANGPTL2, HAPLN3, CRNN, S100A10, UGDH, KRT86, PLOD1, COPB1, ADD3, P3H1, CFD, MMRN1, EIF4A2, PAPPA, RPL30, ACTN4, PSMB10, PIN4, ZG16B, FAM20C, ITGB5, TGFBI, COL11A1, REXO2, CCDC80, HEG1, KRT34, EZR, SPTBN1, SEPTIN7, ANXA5, DYNLT1, JPT1, ADAMTS12, ARPC1B, KPNA6, RBP1, ARHGAP1, CSTB, SPARC, TTR, MET, GPC1, GSTO1, ARHGDIB, KRT85, EGFR, FMOD, GC, PDGFRL, INHBA, RAB7A, KRT31, COL14A1, SUMO2, ANPEP, KRT36, SERPINA5, APOA4, KRT73, SF3A1, ADAM12, HP, APOA1, EEF2, SRC, EIF6, TIMP3, RSU1, KRT71, RO60, HDGF, ARPC5, CP, LUM, OSCAR, ITM2B, QARS1, SMS, TP53I3, PLS3, SRPRA, JCHAIN, IFI35, SELENOF, RNH1, KRTAP13-2, PSMC1, PPBP, HSPB6, KPNB1
